Gene lists read by software from the paper's tables and supplementary files (Rummagene). Names were converted to human gene symbols, whatever the organism studied; row order is not kept.

Genes (15): BBC3, DCAF7, FAP, GNAI3, HIPK2, IL6, PANK3, PHACTR4, PPP2R2A, STOX2, TLE3, TRPS1, UBN2, ZFYVE16, ZNF652
Column: 41420_2025_2434_MOESM1_ESM.docx-1-Gene

Paper: PMC12032068
